Paper: PMC11877962
Source: Rummagene, which extracts columns of genes from supplementary tables. Genes are given as human symbols even where the study used another organism, and not in the table's order.

Column: 12864_2025_11380_MOESM3_ESM.xlsx-Tabel_S1_Primer-Supplementary_Table_S1_Primers_for_RT-qPCR
Genes (7): COL6A6 ISG15 ADRA1D ACTB HMOX1 GDF10 TREM2

Column: 12864_2025_11380_MOESM3_ESM.xlsx-Table_S3_DEGs-Unnamed_1
Genes (158): RAPGEF5 KITLG MED9 THUMPD1 CDH11 SAMD4A UCP3 GRM7 NOL3 ADAMTS7 HMOX1 TSPYL4 FTL RND1 DNM1 SAT1 CLSTN3 FREM1 CDH6 ZNF277 LMNA UBTF ELOVL7 FTH1 LIF MYLK2 ATP1A2 TOM1L1 MUL1 TBC1D8B CDH19 PLXDC1 CDH4 GUCY1A1 TFCP2L1 SLITRK6 RPS29 COL6A3 RPL38 FAM25A DEGS1 NDRG4 MYH7 CYSLTR2 ADGRV1 MRC2 ACTA1 TTN GNL3 IL31RA IL13RA2 FSCN1 SHISA2 ACTC1 SLC27A6 RPS21 GASK1A CSRP3 NEURL1B FBXO40 FAT4 ATP2A1 RFC4 DUSP10 MEOX2 IL17RD ABRA RPL30 HRC LIMA1 CD5L ARHGAP32 CAV3 ZIC1 PCDH18 SLC39A8 C1QTNF6 MYBPC1 MYOT RPS27 PLN RCOR2 RPL36 GDF10 ELMOD1 ISG15 OLFML2B COL8A2 TMEM119 ANGPTL2 LCNL1 IL16 SMYD5 PENK FAM124B SLC15A2 COL3A1 GMPS WSCD1 PAQR6 SLC2A3 SRL VNN1 NHSL2 FKBP5 PTX3 SLC38A3 SCN1A AEBP1 PRSS12 JAGN1 TMEM233 PRSS53 BTF3 JMJD4 VIPR1 TREM2 CD93 RGS5 CACNG1 HCRTR1 NQO2 SFRP2 HERPUD1 ITPKA STXBP1 DTNBP1 SSR4 CLEC17A ZFAND5 LRIG3 PFKFB3 PLCD3 PRXL2B SEL1L3 ASAP3 ARMC12 SH3GL2 FILIP1L LGALS3 ENPP2 AVPI1 ADRA1D ZC3H10 ANO10 BCL3 SLC46A2 GSTA1 RFX5 TMEM239 MXRA5 PPP1R3A KERA COL6A6 DBF4B PLEKHA7 CKM RPL39

Column: 12864_2025_11380_MOESM3_ESM.xlsx-Table_S4_DEGs_related_lipid-Supplementary_Table_S4_DEGs_and_the_GO_terms_related_with_lipid_metabolism
Genes (17): SFRP2 ATP1A2 ELOVL7 HMOX1 SLC27A6 SH3GL2 DNM1 ENPP2 DUSP10 TREM2 DEGS1 UCP3 PENK CAV3 GDF10 ARHGAP32 PLCD3
